Paper: PMC11502753 (part 2 of 2)
Gene lists read by software from the paper's tables and supplementary files (Rummagene). Names were converted to human gene symbols, whatever the organism studied; row order is not kept.

Column: 41467_2024_53330_MOESM11_ESM.xlsx-Sheet1-SMAD3_target_genes_hES
Genes (2448): AARS1, AARS2, ABCA7, ABCB9, ABCD4, ABCF2, ABHD11, ABHD12, ABHD12B, ABHD13, ABHD2, ABHD3, ABHD4, ABHD8, ABLIM1, ABLIM2, ABTB2, ABTB3, ACAD10, ACADSB, ACBD3, ACBD7, ACD, ACO2, ACP2, ACSL3, ACTB, ACTL6A, ACTN1, ACTN4, ACTR8, ACYP2, ADAM10, ADAM11, ADAM17, ADAM22, ADAM23, ADAMTS10, ADAMTS16, ADAMTS17, ADAMTS6, ADAMTS8, ADARB2, ADCK5, ADCY5, ADCY8, ADD1, ADD2, ADH5, ADHFE1, ADK, ADM2, ADORA2B, ADPGK, ADSL, ADSS2, AFAP1, AFAP1L2, AFF1, AFF4, AFG3L2, AGK, AGPAT5, AGRN, AHNAK, AHNAK2, AJAP1, AKAP1, AKT1S1, AKT2, AKTIP, ALAD, ALDH2, ALDH6A1, ALDH7A1, ALDOA, ALG12, ALG13, ALG2, ALG9, ALKBH5, ALKBH7, AMACR, AMIGO3, AMOTL2, AMT, ANGEL1, ANGPT1, ANKHD1, ANKMY1, ANKRD11, ANKRD13B, ANKRD16, ANKRD34A, ANLN, ANXA3, ANXA7, AP1S2, AP2A2, AP2B1, AP3B1, AP3B2, AP3M1, AP3S1, APAF1, APBB2, APC, APCDD1, APEH, APEX1, APLN, APLP1, APLP2, APOC1, APOE, APOM, APP, APPBP2, APPL1, APTX, ARC, ARCN1, ARF3, ARF5, ARFIP1, ARHGAP21, ARHGAP26, ARHGAP27, ARHGAP4, ARHGDIA, ARHGEF16, ARHGEF17, ARHGEF7, ARID1B, ARID2, ARID3B, ARID5A, ARL15, ARL3, ARL5B, ARL6IP1, ARL6IP4, ARL6IP6, ARMC2, ARMC5, ARMC7, ARMC8, ARMC9, ARPC1B, ARPC2, ARPC5L, ARRB1, ARRB2, ARSB, ASB7, ASF1B, ASPSCR1, ASTN1, ASTN2, ATAD2B, ATE1, ATF3, ATF5, ATF7, ATG12, ATG2A, ATG5, ATIC, ATL3, ATN1, ATP11A, ATP13A2, ATP1B2, ATP2B4, ATP5F1B, ATP5F1C, ATP5MC3, ATP6V1E1, ATP8A1, ATP8A2, ATP9A, ATRIP, ATXN2, ATXN7L1, AUTS2, AXL, AZIN1, BAHCC1, BAK1, BAP1, BAZ2A, BBC3, BBS10, BBS4, BCAR1, BCAR3, BCAS3, BCAT1, BCKDHB, BCL11A, BCL11B, BCL2L1, BCL2L11, BCL2L12, BCL2L13, BCL6B, BCL9L, BCOR, BCR, BDKRB2, BFAR, BICD1, BLCAP, BLM, BMF, BMI1, BMP2, BMPR1A, BNC2, BNIP2, BNIP3L, BRAF, BRAP, BRPF3, BSCL2, BTBD9, BTD, BTG1, BUB1B, BUB3, BZW1, CAB39L, CABLES1, CACHD1, CACNA1C, CACNA1D, CACNA1G, CACNG8, CACYBP, CAD, CADM1, CADPS2, CAGE1, CALCOCO1, CALCR, CALD1, CALM2, CAMK2D, CAMKK2, CAMTA1, CAP1, CAPN2, CAPN7, CAPZB, CARS2, CASC3, CASP3, CASP9, CAV1, CBFA2T2, CBX1, CBX3, CBX5, CBX8, CCBE1, CCDC112, CCDC13, CCDC18, CCDC28B, CCDC34, CCDC47, CCDC50, CCDC51, CCDC59, CCDC6, CCDC71, CCDC82, CCDC87, CCDC88A, CCDC90B, CCDC97, CCN2, CCNB1, CCND1, CCND2, CCNF, CCNJL, CCS, CCT2, CCT8, CD2AP, CD320, CD82, CD9, CD99L2, CDAN1, CDC14B, CDC25C, CDC27, CDC37, CDC37L1, CDC40, CDC42EP2, CDC42EP3, CDC42SE1, CDC42SE2, CDC6, CDH1, CDH13, CDK4, CDK6, CDKAL1, CDKN1A, CDKN2A, CDKN2C, CDKN3, CDR2L, CDS1, CDYL, CEBPZ, CENPQ, CENPT, CEP55, CEP78, CFAP251, CGNL1, CHAC1, CHAF1A, CHCHD1, CHCHD4, CHCHD6, CHD2, CHD9, CHEK1, CHEK2, CHID1, CHMP1A, CHMP1B, CHMP2B, CHPF, CHRAC1, CHST11, CHST7, CHST9, CIAPIN1, CINP, CIRBP, CITED1, CKS1B, CKS2, CLASP1, CLASP2, CLDN6, CLDN7, CLDN9, CLIC1, CLIC4, CLIP1, CLK1, CLP1, CLPB, CLSPN, CLSTN2, CLTA, CLTC, CLU, CLYBL, CNDP2, CNN2, CNN3, CNNM1, CNOT2, CNOT3, CNOT7, CNOT8, CNPY2, CNPY3, CNTLN, CNTN4, CNTNAP2, COBL, COG1, COG8, COL1A1, COL23A1, COL25A1, COL4A2, COL4A6, COL9A3, COMMD3, COMMD6, COMMD7, COMMD8, COPB1, COPS2, COPS7A, COPS7B, COQ9, CORO2A, CORO7, COX15, COX4I1, COX5A, COX6B1, COX7A2, COXFA4L2, CPAP, CPEB2, CPLX2, CPNE1, CPNE2, CPNE4, CPNE9, CPSF3, CRADD, CREB1, CREB3, CRELD2, CREM, CRIM1, CRIPTO, CRISPLD1, CRISPLD2, CRLF1, CRLS1, CROT, CRTC3, CRY2, CSAD, CSDE1, CSE1L, CSMD1, CSMD3, CSNK1E, CSNK1G3, CSNK2B, CSRP2, CTBP2, CTDSP1, CTDSP2, CTDSPL, CTDSPL2, CTNNA2, CTNNB1, CTNNBIP1, CTNS, CTPS2, CTSC, CTTNBP2, CUTC, CUX1, CXADR, CXCL12, CYCS, CYP1B1, CYP20A1, CYP2R1, CYP2S1, CYRIB, DAB1, DACH2, DAD1, DAGLA, DALRD3, DAPK3, DBI, DBNL, DBP, DCLK1, DCP1A, DCP1B, DCPS, DCUN1D3, DCUN1D5, DDAH2, DDB1, DDI2, DDIT3, DDIT4, DDOST, DDR1, DDX1, DDX17, DDX18, DDX19B, DDX25, DDX42, DDX5, DDX51, DDX56, DENND10, DENND1A, DENND4A, DEPDC5, DET1, DGAT1, DGCR8, DGKZ, DGUOK, DHDDS, DHFR, DHODH, DHRS3, DHRS7B, DHX15, DHX35, DHX8, DHX9, DIABLO, DIAPH1, DIAPH2, DIDO1, DIXDC1, DLEC1, DLG5, DLL1, DLL3, DLST, DMAC2L, DMC1, DMRT1, DMRT2, DMTF1, DNAAF19, DNAH11, DNAH2, DNAH9, DNAJA1, DNAJA3, DNAJB11, DNAJB14, DNAJB2, DNAJB5, DNAJC16, DNAJC19, DNAJC3, DNAL1, DNM1, DNM3, DNMBP, DNMT3A, DNMT3B, DOCK1, DOCK3, DOCK4, DOCK9, DOHH, DPH1, DPH3, DPM3, DPP6, DPY19L4, DPYSL2, DPYSL3, DRG1, DSE, DTNA, DTWD1, DUSP1, DUSP10, DUSP15, DUSP28, DUSP6, DUSP7, DVL2, DYNC1I1, DYSF, DZIP3, E2F7, EAPP, EBF1, EBF2, EBF4, ECE1, ECHS1, EDEM1, EED, EEF1A1, EEF1B2, EEF1G, EEF2, EEFSEC, EEPD1, EFEMP2, EFHC2, EFNA3, EFNA5, EFNB1, EFR3A, EFTUD2, EGLN2, EGLN3, EHBP1, EHD1, EHD4, EHMT2, EID1, EIF1, EIF2AK1, EIF2AK4, EIF3A, EIF3K, EIF4A1, EIF4A2, EIF4B, EIF4EBP2, EIF4G2, EIF4G3, ELK4, ELMO1, ELOF1, ELP3, EMD, EML2, EML4, ENC1, ENO1, ENO2, ENTPD6, ENY2, EOMES, EP300, EP400, EPB41, EPB41L4A, EPHA1, EPHA2, EPHA3, EPHA4, EPHA7, EPHB1, EPHB4, EPN2, EPS15L1, EPS8L1, ERBB3, ERC2, ERCC1, ERCC5, ERG, ERGIC1, ERGIC3, ERP29, ESRRG, ESS2, ETS2, ETV3, ETV4, ETV5, ETV6, EVC, EXOC2, EXOC4, EXOSC4, EXT1, EXT2, EYA3, FAAH, FADD, FADS1, FAF1, FAM110C, FAM124A, FAM135A, FAM3C, FAM53C, FAM8A1, FANCC, FANCE, FANCF, FANCL, FARP2, FASTK, FAT4, FAU, FBH1, FBP1, FBXL12, FBXL13, FBXL14, FBXL15, FBXL17, FBXL20, FBXL6, FBXO11, FBXO22, FBXO24, FBXO28, FBXO43, FBXO46, FBXO48, FBXO5, FBXO7, FBXW11, FBXW2, FBXW5, FBXW8, FCHO2, FERMT2, FGF12, FGF2, FGF22, FGF9, FGFR1, FGFR1OP2, FGFR2, FGGY, FHIT, FHL3, FIBP, FKBP10, FKBP1B, FKBP7, FLCN, FLI1, FLNA, FLNB, FLOT1, FLRT2, FLT1, FLYWCH1, FMNL3, FNDC3B, FNIP1, FNTA, FOSL2, FOXA1, FOXC1, FOXD3, FOXJ3, FOXL2, FOXN2, FOXN3, FOXO1, FOXO3, FOXP1, FOXP4, FRAS1, FRMD4B, FRMD5, FSD1L, FSTL1, FTH1, FTO, FUBP1, FUBP3, FUCA2, FUT4, FUT8, FXR1, FXYD5, FXYD7, FZD1, FZD7, FZD8, G3BP1, G3BP2, GABARAP, GABRB3, GAD1, GAD2, GADD45A, GADD45B, GADD45G, GADD45GIP1, GALK2, GALNT13, GALNT2, GAN, GANAB, GAP43, GAS6, GATA3, GATA4, GATAD1, GATAD2A, GBF1, GCC1, GCDH, GCHFR, GCLC, GCN1, GCNT2, GDAP1, GEMIN4, GET3, GFOD1, GFPT2, GGNBP2, GINS4, GIPC1, GIT1, GJA1, GLB1, GLB1L, GLB1L3, GLCCI1, GLDC, GLE1, GLG1, GLI2, GLI3, GLMN, GLRA3, GLS, GLUL, GLYCTK, GMCL1, GMPPA, GNA12, GNA14, GNAL, GNAQ, GNE, GNG3, GNG7, GOLGA1, GOLGA2, GOLPH3, GORASP2, GPAA1, GPC3, GPC4, GPM6A, GPM6B, GPN3, GPR157, GPR158, GPR176, GPR180, GPRC5B, GPX1, GRAMD2A, GRB7, GRHPR, GRIA3, GRID1, GRID2, GRIFIN, GRIK2, GRIN2A, GRIN2B, GRK6, GRM3, GRM8, GSG1, GSK3B, GSPT1, GSTCD, GSTP1, GSTZ1, GTF2A2, GTF2E1, GTF2I, GTF3C5, GTPBP1, GTPBP2, GUK1, GULP1, GYS1, GZF1, H2AC12, H2AC15, H2AJ, H2AX, H2AZ1, H2BC11, H2BC12, H2BC15, H4C12, H4C16, H4C2, H4C4, H4C9, HACL1, HAPLN3, HARBI1, HCFC1R1, HCFC2, HCST, HDAC5, HDGF, HDLBP, HECTD3, HECW1, HERPUD2, HEXB, HEXIM1, HEXIM2, HEY2, HHAT, HIBADH, HINT1, HIPK1, HIRA, HIVEP2, HK1, HLX, HMBS, HMCN1, HMGA1, HMGA2, HMGCS1, HMOX1, HMOX2, HNRNPA1, HNRNPA2B1, HNRNPA3, HNRNPAB, HNRNPD, HNRNPH1, HNRNPH3, HNRNPK, HNRNPUL2, HOMEZ, HOXB2, HOXB9, HOXC13, HOXC4, HOXC5, HOXC6, HPS6, HPSE2, HS1BP3, HS3ST3B1, HS3ST4, HS6ST3, HSCB, HSD17B4, HSP90AB1, HSP90B1, HSPA4, HSPA9, HSPD1, HSPE1, HSPG2, HTR2C, HUS1, HYAL3, HYCC1, HYDIN, HYOU1, ICAM1, ICMT, ID1, ID2, IDH3B, IDI1, IER2, IER3, IER5L, IFNAR1, IFNGR1, IFRD2, IFT56, IFT74, IGF1R, IGF2BP1, IGF2BP2, IGF2BP3, IGSF21, IGSF8, IKZF5, IL17RD, IL4I1, ILK, IMMP2L, IMP4, IMPA1, IMPA2, IMPACT, IMPDH2, ING1, ING2, ING5, INHA, INPP5A, INPPL1, INSIG1, INSR, INTS12, INTS3, INTS6, IPO11, IPO9, IQCC, IQCH, IQCK, IQGAP2, IREB2, IRF1, IRF2, IRF3, IRX2, ITGAV, ITGB1, ITGB1BP1, ITGB5, ITIH5, ITPK1, ITPKB, ITPKC, ITPR1, ITPR2, JAG1, JAGN1, JARID2, JAZF1, JMJD1C, JOSD1, JOSD2, JRKL, JUND, JUP, KARS1, KBTBD8, KCNC3, KCND2, KCNH8, KCNJ6, KCNMA1, KCNMB2, KCNMB4, KCNQ1, KCNT2, KCTD10, KCTD18, KCTD3, KCTD7, KDR, KEAP1, KHDRBS2, KHK, KIF15, KIF18A, KIF18B, KIF21A, KIF23, KIF2C, KIFC1, KIFC2, KIN, KIRREL3, KIT, KLF10, KLF12, KLF13, KLF16, KLF3, KLHDC2, KLHDC7A, KLHDC8B, KLHL14, KLHL21, KLHL4, KLHL7, KPNA1, KRI1, KRT18, KRT19, KRTCAP2, L1TD1, L2HGDH, L3MBTL4, LAG3, LAMA1, LAMA2, LAMA3, LAMA5, LAMB1, LAP3, LARP1, LARP4, LARP7, LARS1, LATS1, LATS2, LCA5L, LCN12, LDB1, LDB2, LDHB, LDLR, LDLRAD3, LEFTY2, LEKR1, LEMD2, LEO1, LETM1, LFNG, LGMN, LGR4, LHFPL2, LHFPL6, LHPP, LIG4, LIMCH1, LIN52, LIN54, LIN9, LINGO1, LINS1, LIPT1, LIX1L, LMAN1, LMCD1, LMNA, LMO3, LMX1B, LNX1, LNX2, LONP2, LPAR2, LPCAT1, LRCH3, LRCH4, LRIG1, LRIG2, LRP10, LRP1B, LRPAP1, LRRC14, LRRC2, LRRC24, LRRC27, LRRC3, LRRC45, LRRC8A, LRRC8D, LRRFIP1, LRRFIP2, LRRK1, LRRN1, LRRN3, LSM5, LTA4H, LUC7L, LUC7L2, LYN, LYNX1, LYPLA1, LYPLAL1, LYRM1, LYRM7, LYSMD3, LYST, MACF1, MACROD2, MAD1L1, MAD2L1BP, MAGED1, MAGI1, MAGI2, MAGOHB, MAMDC2, MAML3, MAN2A1, MAP1B, MAP1S, MAP2, MAP2K1, MAP2K2, MAP2K3, MAP2K4, MAP2K6, MAP3K14, MAP3K3, MAP3K5, MAP3K9, MAP4, MAP4K1, MAP4K3, MAP4K4, MAP7, MAP7D1, MAP9, MAPK8IP3, MAPKAP1, MAPKAPK2, MAPKAPK5, MAPKBP1, MARK3, MARVELD2, MAST1, MAST4, MASTL, MAT2B, MAZ, MBD2, MBD6, MBOAT7, MBP, MBTPS1, MCC, MCM10, MCM2, MCM8, MCPH1, MDFI, MDFIC, MDH1, MDN1, MEA1, MED10, MED12L, MED17, MED21, MED23, MED26, MEF2D, MEGF10, MEGF11, MEGF6, MEGF8, MEIS1, MEIS2, MELK, MEPCE, MERTK, METAP1, METAP2, METTL8, MFAP3, MFGE8, MFN2, MGAT1, MGMT, MGRN1, MGST1, MICALL1, MID1, MIF, MKRN1, MLLT11, MLLT6, MMAA, MMP25, MMUT, MNAT1, MND1, MOG, MORC3, MPHOSPH6, MPND, MPV17, MRFAP1, MRPL10, MRPL15, MRPL17, MRPL19, MRPL24, MRPL28, MRPL39, MRPL40, MRPL49, MRPL52, MRPL53, MRPS28, MRPS31, MRPS35, MRS2, MSH2, MSH3, MSH5, MSH6, MSRA, MSX1, MTA3, MTAP, MTCH2, MTF2, MTFR1, MTG1, MTHFD1, MTHFD1L, MTHFD2, MTM1, MTMR14, MTMR9, MTRF1L, MTX2, MUC1, MUCL3, MVD, MYADM, MYBL2, MYCN, MYD88, MYH10, MYH9, MYL6, MYL6B, MYNN, MYO10, MYO18A, MYO1C, MYO1E, MYO5A, MYO5C, N4BP3, NAGA, NAMPT, NAP1L1, NAP1L4, NAV1, NAV2, NBL1, NCALD, NCAPG, NCAPG2, NCK1, NCOA2, NCOR2, NDEL1, NDRG1, NDUFA6, NDUFA7, NDUFAF1, NDUFS1, NDUFS5, NDUFV3, NEBL, NEDD9, NEGR1, NEIL2, NEK4, NES, NFASC, NFAT5, NFATC4, NFE2L3, NFIX, NFKBID, NFKBIL1, NFKBIZ, NFS1, NFX1, NFYB, NFYC, NGFR, NHERF1, NHERF2, NHSL2, NIBAN2, NICN1, NIP7, NKIRAS1, NKTR, NKX2-1, NKX2-2, NLGN1, NLK, NME1, NMRAL1, NOC4L, NODAL, NOL11, NOLC1, NOS1AP, NOSIP, NPDC1, NPM1, NPTN, NPTX2, NR1D1, NR1D2, NR2C1, NR2F1, NR3C1, NR5A2, NR6A1, NRP2, NRXN1, NRXN3, NSL1, NSMCE2, NSUN6, NSUN7, NT5C, NTRK2, NUAK1, NUAK2, NUCKS1, NUCLEOLIN, NUDCD1, NUDT15, NUFIP2, NUP155, NUP210, NUP42, NUP43, NUP54, NUP58, NUP62, NUP85, NVL, NXF1, NXN, OAT, OBI1, OBSL1, OCIAD1, OCIAD2, OCLN, ODF2, OGA, OGDHL, OGFOD2, OLA1, OLIG3, ONECUT3, OPA1, OPA3, OPCML, ORAI1, ORMDL3, OSBPL10, OSBPL1A, OSBPL8, OSBPL9, OSGEP, OSR2, OTUD6B, OVCA2, OXNAD1, P4HA1, P4HB, PABIR1, PABPC1L, PACRG, PACSIN1, PAFAH2, PAICS, PAIP2, PAK1, PAK1IP1, PAK5, PAK6, PALM2AKAP2, PAM, PANK1, PANK2, PAOX, PAPPA, PARD3B, PARD6A, PARL, PARN, PARP2, PARVB, PAX1, PAX2, PAX6, PAX7, PBK, PCBP1, PCCA, PCCB, PCDH7, PCDHA11, PCDHAC2, PCF11, PCGF2, PCIF1, PCK2, PCMT1, PCSK4, PCSK5, PCYOX1, PCYT1B, PDCD7, PDE6D, PDE7A, PDF, PDGFB, PDHB, PDK1, PDLIM2, PDLIM7, PDSS2, PEAR1, PECR, PELI3, PELP1, PEX11B, PEX12, PEX13, PFAS, PFDN5, PFKFB3, PGAP6, PGM3, PGPEP1, PGRMC2, PHACTR2, PHC1, PHC2, PHC3, PHETA1, PHF1, PHF19, PHF21A, PHF23, PHF7, PHGDH, PHLDA1, PHYHD1, PIAS3, PIAS4, PICALM, PIF1, PIGG, PIGO, PIGS, PIK3CD, PINX1, PIP4K2A, PIP4K2C, PIP4P1, PIP4P2, PIP5K1B, PIR, PITRM1, PKD2, PKNOX2, PLA2G3, PLAA, PLAGL1, PLAU, PLCD1, PLEKHA3, PLEKHF2, PLEKHG2, PLEKHG3, PLEKHG6, PLEKHO2, PLS3, PLSCR1, PLXNC1, PLXND1, PMAIP1, PMEPA1, PML, PMM1, PMM2, PMVK, PNKP, PNN, PNPLA6, PNRC2, PODXL, POFUT3, POFUT4, POGK, POLA1, POLDIP3, POLE, POLE3, POLG, POLG2, POLH, POLR1A, POLR1D, POLR1G, POLR2A, POLR2C, POLR2I, POLR2K, POLR2L, POLR3G, POLR3GL, POLR3K, POLRMT, POMT2, PON2, POP1, POP7, POU2F3, POU3F3, POU5F1, PPARA, PPAT, PPIL1, PPIL2, PPL, PPM1F, PPM1G, PPM1H, PPME1, PPP1R10, PPP1R11, PPP1R12B, PPP1R13L, PPP1R15B, PPP1R16B, PPP1R1B, PPP1R8, PPP1R9B, PPP2CA, PPP2R2B, PPP2R5B, PPP3CA, PPP3R1, PPP4R2, PPT2, PRDM10, PRDM16, PRDM8, PRDX2, PRELID2, PREX1, PRICKLE1, PRICKLE3, PRIM2, PRKAG1, PRKAR1A, PRKAR2A, PRKCA, PRKCG, PRKCH, PRKCI, PRKD1, PRKG1, PRKRA, PRMT1, PROCA1, PRODH, PROX1, PRP4K, PRPF40A, PRPS1, PRR12, PRR16, PRR7, PRRT1, PRRT2, PRSS35, PRTG, PRUNE2, PSD, PSD3, PSMA1, PSMA4, PSMB1, PSMB10, PSMB3, PSMB4, PSMB6, PSMB8, PSMB9, PSMD2, PSMD3, PSMD4, PSMD5, PSMD7, PSMD8, PSMF1, PSRC1, PTCD3, PTCH1, PTDSS1, PTEN, PTGIS, PTH2, PTK2, PTMS, PTP4A1, PTP4A2, PTPDC1, PTPN14, PTPRG, PTPRM, PTPRR, PTPRZ1, PTTG1IP, PUF60, PUS10, PUS3, PUS7, PXMP2, PXN, PYGB, PYGO2, QPCTL, QPRT, QRSL1, QSER1, QSOX1, RAB11A, RAB11FIP1, RAB11FIP3, RAB11FIP4, RAB13, RAB17, RAB30, RAB31, RAB34, RAB3GAP2, RAB40C, RAB5A, RABEPK, RABL3, RAC3, RAD18, RAD23B, RAD51AP2, RAD54L, RAD9B, RALA, RALBP1, RALGPS2, RAPGEF1, RAPGEF5, RAPGEF6, RARG, RARS2, RASA3, RASAL2, RASGRF2, RASGRP2, RASL11B, RB1, RB1CC1, RBBP6, RBBP8, RBM12, RBM19, RBM25, RBM28, RBM34, RBM39, RBM47, RBM5, RBM7, RBM8A, RBMS3, RBPMS, RC3H2, RCC2, RCHY1, RCOR1, RCOR2, RDH11, RDH14, RECQL4, REEP4, REEP6, RELL1, REPIN1, RERE, REV1, REXO1, RFESD, RFTN1, RFX1, RGL2, RGMB, RGS16, RGS2, RGS3, RGS6, RHBDD2, RHEB, RHOC, RHOF, RIC8B, RINT1, RIOK1, RIPK1, RIPK2, RMI1, RMND1, RNASEH2A, RND1, RND3, RNF122, RNF123, RNF139, RNF149, RNF34, RNF40, RNF43, RNF7, RNFT2, RNH1, RNPEPL1, RO60, ROBO2, ROBO3, ROR1, RORA, RORB, RPA1, RPA2, RPAP2, RPAP3, RPL10, RPL10A, RPL14, RPL15, RPL18, RPL23, RPL23A, RPL27A, RPL3, RPL35, RPL36, RPL37, RPL8, RPP38, RPS11, RPS13, RPS15A, RPS19BP1, RPS2, RPS26, RPS27, RPS28, RPS3, RPS6, RPS6KA2, RPS6KA4, RPS6KA5, RPS6KB1, RPS7, RPS8, RPS9, RPUSD3, RPUSD4, RRAS2, RRM2, RRP1, RRP15, RSF1, RSL1D1, RTBDN, RTKN, RTN2, RTN3, RTN4, RTN4IP1, RUNX1, RUNX2, RUVBL2, RWDD2A, RYR1, S100A11, SAAL1, SACM1L, SACS, SALL2, SALL3, SALL4, SAP18, SAT2, SAV1, SBF1, SBF2, SBNO2, SCAMP1, SCAMP2, SCAND1, SCFD1, SCFD2, SCLY, SCNN1A, SCO1, SCO2, SCRIB, SCRN2, SCRN3, SCUBE1, SCYL3, SDC2, SDCBP, SDCCAG8, SDF2, SDHC, SDK1, SEC13, SEC22A, SEC23B, SEC23IP, SEC24A, SEC24C, SEC31A, SEC61B, SEC62, SECISBP2, SEMA3C, SEMA3E, SEMA6A, SEMA7A, SEPHS1, SERBP1, SERINC5, SERPINE2, SERPINH1, SESN1, SETD3, SETD5, SETDB2, SEZ6, SF3A3, SF3B1, SF3B4, SFPQ, SFRP1, SFRP2, SFT2D1, SFXN2, SFXN5, SGK1, SGMS1, SGTA, SH2B3, SH3BGR, SH3GL1, SH3GL2, SH3GL3, SH3GLB1, SH3PXD2A, SH3RF2, SHANK2, SHB, SHBG, SHC1, SHC4, SHISA4, SHMT1, SHOX2, SHPK, SHROOM2, SHROOM3, SHROOM4, SIM1, SIN3A, SIPA1L3, SIRAL1, SIRT1, SIX1, SIX2, SIX5, SKI, SKIC2, SKIC8, SKIL, SLAIN2, SLC11A2, SLC15A4, SLC16A12, SLC17A5, SLC19A1, SLC1A3, SLC1A5, SLC22A23, SLC24A3, SLC25A13, SLC25A19, SLC25A21, SLC25A22, SLC25A29, SLC25A32, SLC25A36, SLC25A37, SLC25A38, SLC25A39, SLC25A46, SLC26A2, SLC29A1, SLC29A3, SLC2A1, SLC30A6, SLC30A9, SLC33A2, SLC36A4, SLC37A3, SLC38A2, SLC39A13, SLC3A2, SLC43A2, SLC43A3, SLC44A1, SLC44A2, SLC45A3, SLC46A1, SLC4A8, SLC5A6, SLC66A1, SLC6A15, SLC6A6, SLC7A8, SLC9A7, SLCO3A1, SLCO4C1, SLTM, SMAD2, SMAD3, SMAD6, SMAD7, SMAP1, SMARCA2, SMARCA5, SMARCD2, SMC5, SMTN, SMYD2, SMYD4, SNAP23, SNAP25, SNAPC1, SNED1, SNN, SNRPA1, SNRPB, SNRPB2, SNRPD1, SNRPD2, SNRPN, SNUPN, SNX11, SNX19, SNX25, SOD1, SORBS2, SORCS2, SORCS3, SOS2, SOX12, SOX13, SOX2, SOX5, SP1, SPAG1, SPAG16, SPAG9, SPARC, SPAST, SPATA13, SPATA2L, SPC24, SPCS3, SPECC1, SPEN, SPG21, SPHK2, SPIN4, SPOCK1, SPRY2, SPRY4, SPSB4, SPTAN1, SPTBN1, SQLE, SQSTM1, SRBD1, SRCAP, SREBF1, SRF, SRP14, SRRM1, SSBP2, SSBP3, SSBP4, SSH1, SSR1, SSTR1, ST3GAL1, ST3GAL2, ST6GAL1, ST6GALNAC3, STARD3, STARD4, STAT3, STAT6, STC2, STK10, STK16, STK38, STK4, STK40, STMN1, STOML1, STOX2, STRAP, STT3A, STX16, STXBP1, STYX, SUFU, SULF1, SUMF1, SURF4, SYAP1, SYDE2, SYNGAP1, SYVN1, TACC1, TACC2, TAF10, TAF12, TAF3, TAF5, TAF5L, TAF6, TAF6L, TAGLN2, TALDO1, TAOK1, TAP1, TAP2, TAPBP, TARS1, TAS1R3, TASP1, TATDN3, TAX1BP1, TAX1BP3, TBC1D1, TBC1D14, TBC1D16, TBC1D17, TBC1D2, TBC1D22A, TBC1D23, TBC1D8B, TBC1D9, TBCB, TBCCD1, TBCE, TBL1X, TBL3, TBP, TBPL1, TBX15, TBX5, TCEAL8, TCF12, TCF4, TCF7L1, TCF7L2, TDRD3, TEAD1, TEAD3, TEAD4, TEKT3, TENT5B, TERF2IP, TEX10, TEX14, TEX2, TFAP2A, TFAP2B, TFAP2D, TFE3, TGDS, TGIF1, TGIF2, THAP11, THBS1, THBS3, THOC1, THOC6, THOP1, THUMPD2, TIA1, TIGD2, TIGD4, TKT, TLE1, TLE3, TLE4, TLE6, TLL2, TLN1, TM2D3, TM7SF3, TM9SF2, TM9SF4, TMC6, TMC8, TMED4, TMED5, TMEM106B, TMEM107, TMEM108, TMEM116, TMEM120A, TMEM123, TMEM132D, TMEM135, TMEM14A, TMEM169, TMEM170A, TMEM177, TMEM183A, TMEM198, TMEM209, TMEM39B, TMEM42, TMEM43, TMEM44, TMEM59L, TMPRSS2, TMUB2, TNFRSF10B, TNFRSF12A, TNFSF11, TNIK, TNPO1, TNPO3, TNS3, TOB1, TOB2, TOM1L1, TOM1L2, TOP2A, TOPORS, TOR1A, TOR1AIP1, TOR1AIP2, TOX, TOX3, TPCN1, TPCN2, TPD52L2, TPM1, TPST1, TPT1, TRA2A, TRAF4, TRAFD1, TRAK1, TRAK2, TRAP1, TRAPPC3, TRAPPC6B, TRHDE, TRIB1, TRIM24, TRIM28, TRIM36, TRIM37, TRIM46, TRIM52, TRIM71, TRIM72, TRIT1, TRMT11, TRMT6, TRMU, TRPM3, TSC22D1, TSC22D4, TSEN34, TSG101, TSHZ3, TSKU, TSPAN3, TSPAN4, TSPYL1, TSSC4, TTC1, TTC17, TTC7B, TTC9, TTC9C, TTK, TTLL9, TTYH1, TUBA1C, TUBB2A, TUBD1, TUBG1, TUBG2, TUBGCP2, TUFM, TUFT1, TUSC3, TUT1, TUT4, TWF1, TXNIP, TXNRD1, TYMP, U2AF1, UAP1, UBA1, UBA6, UBAP1, UBB, UBC, UBE2A, UBE2D3, UBE2G2, UBE2H, UBE2S, UBE2T, UBE3A, UBE3C, UBL5, UBL7, UBQLN1, UBR5, UCHL1, UCHL5, UFSP1, UGCG, UGP2, ULK3, ULK4, UNC13A, UNC5B, UNC93B1, URM1, UROD, USE1, USP1, USP11, USP15, USP3, USP33, USP36, USP37, USP42, USP43, USP44, USP45, USP53, USP7, USP8, USPL1, UST, VAC14, VAMP2, VAMP4, VAPA, VASP, VAV3, VAX2, VCAN, VCF1, VEGFA, VEPH1, VGF, VGLL4, VHL, VMA22, VPS16, VPS18, VPS26C, VPS28, VPS29, VPS37A, VPS37B, VPS4A, VRK3, VSNL1, VTA1, VTI1A, VWA1, WASF1, WASF2, WASL, WBP2, WDFY1, WDFY2, WDR1, WDR12, WDR18, WDR27, WDR37, WDR4, WDR55, WDR7, WDR72, WDR74, WDR75, WDR82, WDR86, WDR89, WDSUB1, WEE1, WNT3, WSCD1, WTAP, WWC2, WWOX, WWTR1, XKR4, XKR6, XPNPEP1, XPO5, XRCC3, XRN2, XTBD1, XYLT1, YAP1, YKT6, YLPM1, YME1L1, YPEL1, YPEL4, YPEL5, YTHDF1, YTHDF2, YWHAE, YWHAG, YWHAQ, ZBTB20, ZBTB37, ZBTB4, ZBTB41, ZBTB7B, ZC3H12C, ZC3H13, ZC3H18, ZCCHC10, ZCCHC4, ZCCHC7, ZCWPW1, ZDHHC14, ZDHHC17, ZDHHC2, ZDHHC7, ZEB2, ZFAND2B, ZFAND5, ZFAND6, ZFAT, ZFHX3, ZFP2, ZFP36L1, ZFP41, ZFP90, ZFTRAF1, ZFYVE21, ZHX2, ZIC5, ZKSCAN2, ZMAT4, ZMYND8, ZNFX1, ZNHIT2, ZNHIT3, ZNRF3, ZRSR2, ZSCAN2
